Gene lists read by software from the paper's tables and supplementary files (Rummagene). Names were converted to human gene symbols, whatever the organism studied; row order is not kept.

Genes (2159): SLF1 MYO9B GIMAP4 SNU13 RALGPS2 SREK1IP1 FAM204A ABCG2 ARHGEF10L RNASEK WWP2 MRTO4 SCAND1 MAF PIP5K1A NIPSNAP2 ACOX3 N4BP2 MTHFR PDCD5 PGM2 OTULINL METTL25B PCM1 QPCT TMEM154 ATP6V1B2 ARL10 HUS1 TMEM254 CANT1 TMEM94 GLO1 GNPTAB PDIA6 PRRG4 MRPL39 DGKZ LY86 TAX1BP3 SMIM14 SLC35D1 SRXN1 PHACTR1 TSC1 SAP30BP PSMA7 MAP4K2 PPAN VPS35L THAP3 GNAI2 ZNF184 DENND11 PPM1K CEMIP2 RAPGEF1 DDOST NUDT15 ICOS TOLLIP PI4K2B FKBP5 SDF2 C6orf62 C18orf21 FBRSL1 TRMT10B AGPAT5 RAB31 PRDX5 MTR IGF2R DBNDD2 WHR1 VPS39 PACC1 DFFA MRPL22 SCYL1 NINJ1 FEN1 SNX27 PIGV LNPEP APIP CSF1R PPRC1 MMP9 REPS1 GPATCH1 PPBP LMBR1L HMBS HES6 GALNT10 HBEGF MACROH2A1 CD79B GOLM2 PPOX SZT2 GIPR S100A4 MAP4K1 OXSR1 F13A1 NAXD FAH SIK3 FUT8 UGCG PLAGL2 DENND1B ASB6 TRMT13 PBXIP1 FAM111B COX20 ST3GAL1 XRN1 IRF2BP2 CLU SEC61B NUB1 FUOM FAM110A WASHC4 OSER1 BLOC1S4 ABHD2 HDAC4 TRAF6 ABCB10 CDK5RAP2 KATNAL1 PLEC SDHB ZNF644 RPRD2 RCHY1 SLC4A7 ARV1 ZNF512B PRCC COPS8 WDR91 ANO6 HSD17B12 LAP3 ATP6V0A1 TRAM2 GRAMD4 ZBTB41 APBB1 NOPCHAP1 SLC36A4 VAPB ZNF598 MTNAP1 CEP85L TRA2B VAMP5 TP53INP1 TIRAP LCP2 SYNJ1 G3BP1 SLC37A2 SARM1 NRP2 KIZ SKP1 UQCC3 CXCL2 HERC1 IRAK3 PGM3 EWSR1 TRIM33 SLC25A24 TCP1 CLEC5A WDR41 MARCHF10 FAF2 SLC35F6 WDR77 PPP1R10 ZHX2 PHC3 RPAP3 THYN1 WDR1 DHX29 DRAM2 TMEM14A ZBTB24 TRANK1 TUBGCP2 MAN2C1 ACRBP GAR1 ABR RAB11B CCDC149 PARP1 CD163 YIF1A CD58 PPP3CA UVSSA GTF3C3 USPL1 MX1 CHD6 SMARCAD1 EDEM2 SLC7A11 SLC44A1 CUL5 DIP2B HSD3B7 ROCK2 POGLUT1 CD96 RRP1 PAQR8 SHARPIN TNIK POFUT1 CPQ SOX13 UFL1 FBXO28 IDH3A ABI1 CWF19L2 ARHGAP35 PIGK TC2N PFN1 FCRL1 CNP IL17B NUP54 LTN1 DUSP3 STAT1 RPUSD4 SMPD1 GOT2 CD81 CCDC66 TADA2A C1QC RAB7B SUMF1 UBA3 RHOH HMCES RUNX1 FRMD8 SERINC3 NFKBIB KLHL5 LHFPL2 USP16 AP1M1 ESRRA HDAC3 ERMARD ZNF322 ZDHHC20 SLC15A2 LRPAP1 CXCL8 VCAN EPN1 ZNF202 VEGFA PARP12 REX1BD PEPD ASCC1 EIF4E2 CCR9 MON1B DYNLT1 PCGF3 JADE2 SLC25A36 NUP210 MCM6 COG1 GM2A AARS1 AIFM2 LIN37 COPS4 FBXO48 KCNQ1 GPR55 SOD2 MED13L TMEM214 CEP104 FGG C5orf24 DDRGK1 COMMD10 DOP1B ASB1 RSPRY1 SLC36A1 C2CD5 KMO ISG15 PXN GGH SLC1A4 CPT1A PHF13 LRRC8C PIK3R5 XYLT1 PLXNC1 MYO1G PXYLP1 TUBB RO60 NEIL1 KDM3A ATP6V0D1 GYPC POLR3E GDE1 EIF2AK3 TNFSF8 PIP5K1C OCIAD2 TRMT1L PTP4A2 MAP3K5 TCOF1 DHX16 MAN1A2 HPSE ADAM19 PRCP NSL1 SEC31A METTL25 ANO9 WDR36 CATSPERG THAP12 SLC39A1 ITFG2 DFFB TFIP11 DPY19L3 SLC33A2 PGAM5 CRELD1 UBE2D4 SLC9A1 TEX2 CCT8 PLA2G4A INPPL1 PSKH1 ALG12 PSMA6 MRPL15 SESN3 ERCC3 ARL8A KCTD7 MMD CD180 CTNNA1 MAML2 GINM1 DENND3 MRPS12 CYRIA ELOVL1 PFKL COMMD8 SMAD3 MAP2K3 PTDSS1 NUP133 LMNB1 KPNA6 NCF4 POLR1G SRGN WSB1 DHX33 NECAP2 KLHL8 DDX20 PCNX3 AP5Z1 MSR1 MEF2D SEMA4F GAB2 TNFSF13B SLC12A4 RPS18 NFATC2IP OSM SLC22A17 COLGALT1 CCT6A ATP11A FUBP3 SSR1 TESK1 ATG12 MDM4 PLAC9 BICD2 COIL TIA1 SLC4A11 SLAMF7 EMILIN2 PDCL3 RALGAPB TMEM134 MED9 STK11IP NCF1 JAZF1 BSCL2 XPO7 LGMN PPP6R1 ACAD9 APAF1 RBM38 GMPS TRAF3IP2 ASRGL1 MRC1 GLUL UPF2 PRKACB OSBPL11 NLRC5 KLHL36 LRBA CMPK2 MFN2 SLC30A7 FGD3 DDX11 ANKRD27 MANEA DCP2 GLI4 DRG2 CRYBG1 SLC5A6 LMAN1 MBOAT2 PPP1R11 DTX4 QNG1 SEPTIN3 FMO4 TGFBRAP1 THBS2 TSEN2 SAMD9 PHF19 UGGT1 GOLGA5 HNRNPA2B1 DHX40 IMP4 DNAAF10 TSC22D4 VPS25 SSBP4 GTPBP2 IL4R BCAR3 DNASE2 MDN1 RUSF1 SLC38A10 C11orf68 SEC62 AGA PHTF1 RPL27A TNPO1 POC1B ZFP28 TBL3 SNRNP48 CHD1L LDLRAD4 TST LGALS8 SYF2 LRMDA CD38 RPL7L1 TM9SF3 TRAPPC9 AVL9 ALDH3A2 BDP1 SPNS1 MRPL13 SENP7 AKNA CD3E RER1 ATF3 RFC1 GRK3 PIK3C3 MRS2 NSD2 CHLSN DNTTIP2 ADAT1 CREBBP ZC3H7B GRK2 GCNT2 XPO6 TTF2 SCARF1 RNF135 SLC25A17 USP39 DCP1A RRBP1 AOPEP NAGA CST3 PARP4 STARD4 NAV3 AP1S3 CALCOCO1 COMMD2 ARSB DNAJC3 CYB561A3 GPX3 CLASP2 MIB1 KHK SLC15A3 WDFY1 MKNK2 ZYX FOSL2 TSC22D1 VAV2 PHF11 MFAP3 AFF1 PLCD1 SNRPA SFT2D1 TLR4 GEMIN4 BLTP1 CD53 DOCK10 CACUL1 SNF8 ECI2 AMBN TNRC6C AKAP7 ST6GAL1 LEMD3 ECHDC1 PPCS DNAJC11 VRK3 NCOR2 WDR76 DBT PDLIM1 TGFBI KIN MVP HERC6 DHRS7B ACTR1B ACVRL1 RGS9 CD5 GABBR1 CHORDC1 C4BPB FBXO9 MAD2L2 CHST10 ZBTB37 NCKAP1L EEA1 ABHD17C MORF4L1 VPS37B LETM1 QDPR RPL32 MRPL18 NRP1 CCDC25 POMGNT1 ABL1 RASGRP2 RNF166 ITGA6 FASTK DHX38 CERS5 SMUG1 ATXN2L STX8 ABCD4 SERPING1 PRMT7 TUT7 FAM111A TMEM50B KDM5B EP400 IL7R PMPCB FNTA TSPAN13 CYTH4 HSBP1 DGKA SLC12A9 ABCF1 TMEM127 CDC14A MAPKAPK5 AAR2 CARMIL2 ACO1 RIN2 IRF5 SMARCC2 LY9 RNF123 CUL4A RIF1 B3GALNT1 CLASP1 CHST15 SRP9 PSAP PDK2 AGAP1 WASHC1 SPART PPP4C TBC1D1 CD2AP CD6 MOV10 RXRA ENOPH1 GFI1 ITGB2 POT1 ABRAXAS2 ZFP36L2 HEBP1 FOXRED2 GTF2IRD1 IDO1 TES PACS1 ECPAS USP7 POLD3 SAMSN1 EPAS1 GIGYF2 SH3BP4 KCNAB2 AMPD3 RRM1 KIF21B FBXL12 RFC3 IQSEC1 CEP152 P4HA1 MTAP NISCH MCUR1 SREBF2 RTCA ANXA6 SNX9 SPP1 OGFRL1 ITGA4 SLC25A3 INPP5D TAPT1 NOL9 TPT1 KCTD12 OSBPL7 ADAP1 GCC1 SNX24 RAD52 GATA3 BPTF GSTA4 ZNF687 RPS6KC1 HECTD4 HSD17B7 MED24 MBD4 VASH1 ISOC1 MTMR12 PDE3B UBE3B NIT2 VDR OPRM1 UBE2NL OLR1 ATP13A2 WDTC1 RNF103 D2HGDH SLC9B2 THAP5 TBC1D9 SKI C1orf174 PDE8A RPRD1A CYB5B CDK5RAP3 LRRC8D ADAR ARRB1 PDE1B DONSON PLA2G7 ATP2B4 IFT52 ZC3HAV1 SLC35H1 EXOC7 ARHGAP12 GRWD1 GLMN WIPI2 CTNS ITCH MLXIP HTT MIMS2 ZBTB40 LDAF1 ADGRG1 HERC4 ALAS1 STEAP3 NEDD1 SYTL3 YWHAB MALT1 PITPNM3 SELENOP GEMIN5 ADAMTS10 APMAP NR3C1 CTNNBL1 RGS3 UBE3C DERA ITFG1 SIN3A SMPDL3A CHST2 VPS18 TRAPPC12 PRPF19 TSEN15 SLC16A7 ATG9B ZNHIT3 METRNL NME6 VPS26C CYTH1 LRRFIP2 SLC35B3 WDFY2 ABLIM1 RUFY2 SATB1 TNFAIP8 BTD RGS16 FBXO3 KIF3B CLEC17A SELENOS SGK1 BTBD7 ITGAM CNPY3 NRBP2 SLC6A6 POR GIT2 ARHGAP31 GABPB1 FHIP2B SPOCK2 SVIL TMEM181 RASGRP3 ARHGAP21 MYBL2 CYP2U1 CXXC5 CMTM3 FOLR1 TRIM22 TUBB6 TMEM126A RBM47 BUB3 FNIP1 CAMLG NUMA1 TKFC TP53I11 ATP5PB ARL14EP RPIA GNAL CFDP1 TMF1 TMEM106B ZEB2 TRDMT1 RHBDF2 DPH2 SLC30A4 STING1 CYB5R4 ACER3 RNF145 CSGALNACT2 GRHPR PHB1 TOR1AIP1 SLC30A6 FMNL1 PSMB10 RUVBL2 CTSL NAPSA DENND6B FBXO32 FDFT1 VPS13D POLR3D CHID1 RBM17 DYM CAST BRAP MTRR TOMM34 RPS11 PDPR CTDSPL2 KCTD20 PREX1 DDX6 APLP2 THOC1 CEP120 KCNK6 IL6R MKNK1 CDC123 PDGFB SCAF1 ANKRD10 GPR137B OLA1 SUSD6 KCTD13 SDCCAG8 RAB3GAP1 ANKRA2 DLGAP1 CLP1 LZTS1 TESPA1 LIG3 CCL4 P2RX4 NDST1 ATP5PO GRB2 CABLES2 CHML SPTLC1 NUP188 PLEKHM1 COG5 DUSP28 ARPC1B HS1BP3 TPP1 TMX1 SLC43A2 SP110 NHERF1 CEP43 PRKAR2A SLC38A9 C14orf119 HSDL1 CAB39L NEU1 ARL6IP1 NUDT3 CISH ENPP4 EMC10 SLC30A1 FBXL5 CIAO3 PTPRC ITPR3 ING5 ATP8A1 ENTPD4 ADNP2 PTBP3 TLE3 LPGAT1 EIF2B4 KCNA3 BPGM AKR1B1 USP40 HPS5 CCDC61 IL12RB2 CFAP20 LRRC59 UBD CCDC82 SPECC1 LASP1 PARP8 FADD ARL5B GPC1 MRTFA IVD ZNF207 TNFRSF1A PLEKHM2 ERC1 HILPDA VPS52 TBC1D13 IKZF1 EXOSC9 ENG PFKFB3 SLC25A13 EPRS1 KLF11 ARHGAP27 BANK1 DPH5 ADA2 PRRC1 RRP15 XRCC1 THEMIS2 TAMALIN BCAT2 ERAP1 C5orf22 GRAMD1A RUFY3 EMP1 SGCA CC2D1A PMS2 MROH1 HIVEP2 USP10 SEC61G SEPTIN7 MTX3 TMEM63A IL10 EHMT2 SLC39A14 DUSP16 PPM1F ADISSP NUDT18 SOCS4 TMEM156 SERPINB9 SLC8B1 DNAJB12 TMED7 RICTOR RELL1 EXOC4 TRAPPC11 CBX6 CLCN6 SH3BP2 UBTF ENDOV PPIH CYBA RALBP1 STX1A SRSF4 SGF29 MXD1 RTL6 TMEM101 KLRD1 CLN6 ITGB7 NRDE2 NVL RALGAPA2 RLIG1 FBXW4 CILK1 ST6GALNAC4 GLT8D1 MRPL4 NF2 TAGAP URI1 NCOA2 CRAT ADSS2 ZFP90 TNFRSF1B GPAA1 VPS36 SNX8 UST KYNU VPS37C ZNF609 CHKA ICAM2 ACAP1 HLA-DOB POP4 PRKCA SOCS7 SLC5A10 RBM15B ABL2 MRPL45 PMEPA1 ACAT1 PIK3C2B CDK14 SPPL2A HERC2 TSN DERL1 CYFIP2 NPC1 PITPNM1 PLVAP TNFRSF21 TNIP1 AKAP11 GABPA C5orf15 PIP5K1B RSF1 MUS81 HLCS DENND4B ETV6 NDUFA2 TRIP12 PNISR CD8A SBK1 ZNF48 NR2C1 ATIC RBL2 MFSD11 AMBRA1 ARL4C B3GNT3 IFI44 TNS3 ZNF292 RFLNB GALNT7 DNM2 TBC1D7 NR1H2 GPS1 USF1 ASPDH RGCC CWC22 FCRL3 DTX2 CCR7 BANP STIM1 PSTPIP1 WTAP ZNF683 ASNS ELMOD3 TNRC6B FAM89A UBE2L6 DIPK1A TTC3 QKI ATF6 RNF216 IL10RB UBASH3A TBC1D20 SEPTIN11 LRCH1 TMEM97 URM1 SIGMAR1 ACE LSM14B ANAPC1 FOXS1 CDK8 ZXDC NSUN2 C6orf89 FGD2 SEMA4D ANKLE2 ZNF831 FN1 DUSP6 UNC13D SAR1B ZNF622 EEF1D ZER1 APOE TMEM131L TOP3A SMPDL3B CD300C CLEC7A BORCS6 BLK SH3TC1 ATG4C MYNN METTL17 SLC67A2 NCOA1 LIMK2 FAM120B PRP4K CCAR1 CLIP1 CMPK1 SERAC1 RAB10 EVL NET1 CUX1 ETV3 KARS1 PRIM2 SCAMP4 SIGIRR SMIM15 STK4 OXCT1 MAN1A1 STX7 GUCD1 HELQ ACSF2 IER5 MED27 PRKAG2 CREB3 GNS CAPN2 S100A12 CRYL1 USP12 TCERG1 CHCHD4 MKLN1 SLC48A1 BHLHE40 VCL TAF5L MED25 B3GAT3 PACSIN2 TAF6L EEF2K WASHC5 CDC73 PRKCQ GCLM ELOVL5 PRSS12 MMUT ZNF672 RNF149 PCYT1A SH2B1 NELFE DMTF1 GEMIN7 TM2D2 CSNK2A2 TMBIM6 PAMR1 TREM2 IWS1 EHD1 ZRANB1 ACSS2 MCCC2 BAG1 SCAMP2 FAM20B ADCY7 PAK1IP1 NELFCD UNC93B1 CTSF ALDH7A1 ZNHIT6 ULK2 TXNDC15 ABCC10 CD40 HELZ CAMSAP2 CRTAM TNRC18 STRIP1 SLC25A28 METTL14 OR51E1 HMGCR TTYH2 WDR43 LRRC58 CD84 RARRES1 SPTLC2 ZNF792 CPM LAMTOR1 SDF4 PAPSS1 GMFG C1orf74 STX3 EBNA1BP2 SMIM7 EEIG2 ELP5 MAN2A1 CUTC CNOT8 LARP4 EXOSC2 MIS12 UBXN8 CCL2 ITPK1 NAAA SERHL2 IST1 BIN1 AZI2 EPM2AIP1 XRCC5 MAN2A2 ZFTRAF1 PLCG1 SLTM KIF1C MAP3K4 CTSC TSPO SRI PABPC4 RPS25 CMTM7 WHRN ISG20L2 PLEKHA8 NSF METTL1 TAF1D BUD23 STK25 NAP1L4 SUCLA2 YIPF3 VAV3 NMI CYB5R3 PDK1 PARN ZNF567 ZDHHC6 WDR70 ANKRD11 CEP295 DOCK5 TWSG1 ZMIZ1 ARFIP1 IMPA1 ESYT2 HNRNPDL TIGAR ATL3 PRXL2A CCDC93 CASD1 POU2AF1 CD14 MZB1 CERK DESI2 RAP2A ARHGAP18 LDB1 INTS1 MRPS23 ENPP1 GHITM ADAM28 CTNND1 DAGLB CAMTA2 SH3BP5 DNAJB6 SETDB2 VPS11 FCMR SOAT1 KIF1A TRIM66 PHKG2 CHST11 PIGT SPCS1 EAF1 UCP2 TRIB2 ACP5 LMTK2 PPT1 PPP4R1 FAM217B EOGT ZNF18 FGR SLC26A6 BMP2K ETS2 ARSG OGFOD1 MPV17L2 ATP6V1A CYCS TNS1 DOCK4 ADGRG5 FPGS PLA1A IL1R2 GPAT4 RTF2 MXD4 PSMD2 TMED3 ST3GAL5 ABCD3 ADSL ZBTB7B IRF2 ANAPC15 PHF10 LANCL2 G3BP2 NCK2 NUP98 BLOC1S5 ACSL1 YPEL3 PITRM1 LUC7L BICRAL KYAT3 CSTB SLAMF6 PTPN7 SREK1 SMG9 FADS1 ODR4 PAG1 LIN7C TCF4 THBS1 TRMO HADHB WARS1 TRA2A CNN2 WDR53 CRACDL COX7A2L SNTB1 CBL BABAM1 GLTP TGS1 TTC17 TOP2A PLXND1 SDE2 GNL2 RINL NSMAF CAPN1 ATP8B2 NDUFA6 ABHD12 HADH NEMP2 IRAK4 EFCAB14 COMMD9 ZBTB17 SCP2 GFPT1 H1-3 EYA3 RPL23 CD244 ESD SH2D2A NAMPT SLC66A3 DHX8 CAPG MAP3K7 CDCA7L THG1L ZBTB32 PRKAA1 RAC1 VPS8 ACAP2 CSF2RB ABCG4 POLK SUN1 TRAPPC13 CCR6 KCTD3 KLHL28 EHBP1L1 RPL22 TRIM26 DCPH1 GAK USP1 AKR1A1 ENO1 CNNM3 PANK4 P3H1 CRTC2 UBQLN4 NFX1 ATP6V1G1 SCPEP1 HM13 POLR1C IKBKE GLIPR2 MAP3K11 OTUD3 SCMH1 NRBP1 WRAP73 FAM117A OTUB1 CHD7 SGPL1 PAN3 BPNT2 DCTN5 ANKIB1 BROX TMEM151B MYLIP YBX3 AUH PGGT1B BRSK1 ASAH1 FAM53B ARAP2 FAM20A VWA5A OGDH ZDHHC4 OTULIN NLRC3 SELENOI SCAF8 ARHGAP26 ARHGEF16 EPB41L2 PLEKHH1 DHX34 SPARC TMC6 MAVS PUS7L TCP11L2 TNK2 OAS2 ECE1 CPEB2 NSD1 CRELD2 SELENOH MTPN TPMT DIS3 PI4KB B4GALT5 RNMT CCL22 USP19 GALNS AKAP10 SETX RAC2 IRF3 AHI1 MAPK1 TLK1 TBC1D2B PEA15 NRIP1 RNASE4 SRPRB NAPA UFSP2 ORAI2 KNOP1 CYP1B1 SMIM19 CAPN10 SKIL MGAT1 NKTR RHOT1 AGPAT3 B3GLCT CLOCK SAP30L FOXO1 RING1 UMPS LRRC47 LCP1 DENND4A TMA7 CRAMP1 TONSL CBX5 CCDC24 EHD3 LPIN2 PLBD2 CARD11 PEX6 SLC38A7 PSMD11 ABCC1 TFB1M SFXN3 TPST1 THUMPD2 UGDH LGALS3BP FBXL17 GTF3C1 UBXN2A PREPL NOTCH2 ATG16L2 CHMP1A WDR37 ARRB2 FERRY3 TSPAN11 PGD IKZF3 UCHL5 RELA SSH1 HP1BP3 PFKFB4 TIGD2 EZR RALGAPA1 SNX29 RMDN1 XYLT2 PDXK LMAN2L ATG3 C9orf78 DCAF1 DEF8 INIP ZFP36L1 CENPM IFNGR2 OSBPL1A MED7 NAA25 RAB32 ASH1L PNKP TMTC3 ERAP2 RIOK1 PIGF UBL5 SLC26A11 ARHGAP30 ATP5F1C DDX56 ARAP1 DBNL DAXX ST3GAL2 CIZ1 MPHOSPH8 DPYD CASS4 EAPP CSK MTRF1L TRIM21 METTL6 GCNT4 HNRNPH3 RBM28 NMUR1 PTPRE SLC61A1 TECPR1 TRPV2 PDS5B RCC2 CERS4 LIMD1 TYK2 ZC3H13 ACSL5 TMEM248 CHMP2B NANS PPP4R3A SMC6 BAHD1 PRKD2 FAR1 COASY SLC18A1 MSH2 NAT10 ZNF16 HECTD1 FBXO21 ZC3H3 SLC11A1 WFDC1 NELFA PPIF AHR GABARAPL1 PDP1 IL6ST ELAC2 DYNC1LI1 GINS4 INPP4B LIPA GHSR CTSZ SFMBT2 PNPLA2 CCDC88C SH3GLB2 FOXK1 NOP56 KDM5A SNX10 WDR26 PTGER4 ATPAF1 ZNF318 REEP3 RXRB NFRKB KIFC2 NIN KDM4B RUNX3 YTHDC2 FAM167A SLC6A3 DAPK1 BRWD1 GORASP2 C3orf38 TESK2 FAM8A1 GGNBP2 MAP4K4 F11R IL10RA AACS ATXN3 KLHDC4 CDIPT DPYSL2 S100A11 KDM2A TMEM126B APPL2 PPTC7 NECAP1 PSMF1 PIK3R1 RABIF PRMT3 RBPJ GIMAP8 NCF2 UBE2B FNBP4 TTC38 WFS1 CYLD DDX31 IRF7 ITGB8 TBC1D5 GPR107 RIDA RPAP2 HYCC1 DENND5A HS6ST1 RIPK1 TTC7A INTS6 POLR1A PTAR1 SART3 ZNF688 BPHL WIPI1 GOLGA7 PGAM2 TMEM39A RPA1 RBM19 TXK CCDC127 MRPL44 RNF6 RNF41 AKAP3 PYM1 RABEP2 TERF1 IPO5 EFR3A CCL5 RASGEF1B MTPAP HLTF BRAF ANAPC13 INSIG1 CAD FOXN3 CX3CR1 PLEKHA1 UBC CC2D1B NFKB2 CCDC50 MREG VARS2 MANBA SNRNP70 ELP1 RAB4A VPS16 NOS3 CBLB UFM1 SERPINB6 IQGAP2 MLF2 STARD3NL SERINC1 CTDNEP1 TMEM163 SYK DOK2 ABLIM3 ARL1 PCNX1 KSR1 TNFAIP3 GSN CLCC1 RFWD3 POLR1F SAXO6 RHEX VPS53 KIAA0930 SERPINI1 TMEM129 RCN2 CPPED1 RBM26 STK40 DDX5 ATG2B COG3 LEPROTL1 CCNT2 MAPKAPK2 EXOSC4 MRPS33 CYTH3 CCDC150 PARVB GATAD2B IFT46 PCED1A PFKP RPAIN CMTR1 GPR35 ACADS GAA ATF6B REEP4 TMEM184C TMCO6 PID1 SORBS3 HS3ST3B1 ARID1B HDAC7 RAB1B SEPTIN9 POLB IDH1 FOXJ2 PAFAH2 WDFY4 SPTAN1 MRRF GSAP COPS7B FCRL4 POLR2G SLCO3A1 RSU1 CAMKK2 RALB ERGIC3 RCBTB1 MERTK SSBP1 ITGB5 ZUP1 NEDD9 GOLM1 AAMP ISCU FAM91A1 IQCE COMMD6 SMARCAL1 TRIM36 CCDC167 CRY2 C2CD3 MTMR3 GTF3A MTG1 RHOB ABTB3 SEL1L DNAJB1 PER1 PCED1B TK2 NUP155 PPP2R5A ACSS1 IKZF5 GLB1 DHCR24 HPS3 RAB27A LEMD2 IFIH1 OXR1 ASAP1 ARHGAP24 PRDM2 RPS9 SBNO1 A4GALT ARID5A CSNK1A1 NUP214 POC1A CRIM1 STAM2 PLOD1 LPIN1 ERH CD3D RASGRP1 NIPA2 FLII TRIM68 EIF2AK1 NFKBIE DDB1 ADGRG6 DPY19L1 FBXO42 ANTXR2 NABP1 VSTM4 ATXN10 SNX4 SH3GLB1 PRKAR2B HSPB1 SMURF1 RCBTB2 CCR1 ZAP70 OPA1 COX6A2 TRMT2A MTFR1L PLA2G4B MDC1 STIM2 MPDU1 WDR11 NUDT22 SLC7A5 KIF3C GID8 PLEKHG3 FYCO1 PLEKHO1 PRKCB ORC4 UCK1 USP38 MINK1 NUBP2 TMEM62 IREB2 DCAF7 KLF13 EIF3D PRPF40A PRKCH FCRLA GRK5 GPBP1L1 SEPTIN1 TRIM47 GALC WASHC3 RAB43 ARHGAP25 TMEM128 ELMO2 NFE2L1 SBF1 ZNF570 C17orf75 GZMA HINT1 CTSH TRIM4 ZNF146 RUBCNL ASB13 SORL1 RGS18 BCKDK RAB3IL1 FRMD4B IFI44L MDH2 NDE1 NKAPD1 ALDH4A1 GGA1 RFTN1 ADAM15 UBE2J1 PCDHGA4 CD2 HEATR5B RABEP1 CCAR2 ZZEF1 GLE1 MRPS9 FASTKD2 SLK IRF8 COG7 SLC37A3 S100A6 TESC ZFP30 SRRT BACH1 RNF4 ELP3 FADS3 CSRNP1 INTS8 CPOX MTMR9 LIG1 MRPL9 TUBB2B TTLL12 YPEL2 EPG5 EFL1 SPAG9 EIF3F SEPTIN8 TNFAIP6 IRS2 NAPB MIEN1 SAMHD1 WDR3 GPNMB PELP1 ATP10D ZC3H12D SCML4 POLR1D NARF SUPT4H1 FAM149B1 PECAM1 EXOC8 PPP1R12C ECHS1 LZIC TTC9C TRIOBP DHRS3 BACH2 COX7C TMEM222 TMEM220 RETREG1 CCDC69 PPP1R9B MRC2 MOB3C BCL9L MED21 RMC1 DHX37
Column: Table5.XLSX-C_vs_L-Table_S5a_Results_of_gene-wise_analysis_of_cd-ASE_depending_on_LPS
Caption: Click here for additional data file

Genes (2267): NIN ALDH3A2 CPM FOXO1 GOLM2 STING1 TOE1 WDR73 MTFR1L RFC1 KDSR TRA2A ZBTB37 RASGEF1B GLB1 ATF3 ASPDH THAP12 CEP120 PARP1 PCGF3 ZNF570 CD79B SOX13 PDPR FOXK1 MTMR3 TCP11L2 NSD1 ZNF318 SLC11A1 ATP5F1C BDP1 RAB43 PDK1 SLC6A6 DENND5A SLC30A4 MTPAP MED7 CARD11 TRA2B ASB6 TFB1M RELL1 DDX11 RETREG1 ACTR1B THAP5 NRBP1 CLIP1 PLEKHA1 PRKCB ABL2 RALGPS2 ZC3H7B SPTLC2 ESD DFFB DTX4 NAA25 PRXL2A GMFG TRIM22 IFIH1 NRIP1 DENND4C GEMIN7 BROX STK11IP MRTO4 EDEM2 RFTN1 RGS16 ARV1 IGF1 RGS18 MZB1 UBTF OR51E1 RHOT1 SLC45A4 GZMA DHCR24 DENND1B ZFTRAF1 TNIP1 EPAS1 IL10 MORF4L1 RGS3 TBATA MRC2 DNAJC3 POC1B BIN1 DUSP28 CRY2 RPS11 RALB FOLR1 STARD4 ADAP1 UBFD1 MCUR1 UBD BPGM ITGB7 C1QC NANS FHIP2B FPGS SIN3A NOTCH2 EPB41L2 SPTLC1 H1-3 ULK2 NCOA1 CRACDL SIPA1L1 PIGF F13A1 MTRF1 EIF2AK3 EHMT2 BMP2K VDR SNX29 PIP5K1B EHD3 RNF41 PREPL UBE3B PTPRC CYB5B ASB1 SYK ADGRG1 TMED7 CERS5 SSH1 SLC1A4 ELOVL5 OGFRL1 BAG1 VAPB EIF2B4 ARHGEF10L GABPA PPP4R3A PLXND1 DESI2 NLRC5 BCKDK CUX1 LAMTOR1 LAP3 TESK1 TAGAP ATP6V0A1 PLAC9 OSBPL7 TTC3 FCRL1 COX10 CXCL8 CRELD1 ARL8A ZNF18 TADA2A ACADS CNP RAB31 UST CIZ1 LRRC41 MAF CERK TOR1AIP1 LY86 SAR1B FASTK CCDC127 FAM53B FMNL1 ADCY7 CEP85L SMIM14 NPC1 TYK2 MRRF BCL9L SEMA4D MAPKAPK2 ZNF322 KCTD12 GPAT4 GTF3C3 ABCG4 MLF2 PRMT3 NFKBIE ANKLE2 EAPP RNF123 DFFA NELFCD SLC8B1 CNNM3 TSKU ENO1 PPP1R9B VPS13D NABP1 ATP6V1G1 PIK3R1 NFATC2IP HSD17B12 PSMA7 FBXO28 METTL25B ZZEF1 SPSB2 FGD3 ZNF48 SLC38A7 C14orf119 RTCA SEPTIN8 CD302 NSL1 FADS1 GALNT7 RIF1 CCDC88C SELENOI TSPAN13 TIRAP HSDL1 ELMOD3 INSIG1 ECI2 SAMD3 SEPTIN3 UQCC1 VPS11 USP54 PIK3C2B MAPKAPK5 SNX24 MRPL4 ITFG1 ADAM19 NARF KIN EXD2 POGLUT1 KCNE3 TLE3 HDAC3 RBM47 CTDSPL2 YPEL2 VPS18 PSMD2 PRKAG2 NRBP2 LGALS3BP WHR1 TGFBRAP1 TNFRSF1A RNF4 QDPR INTS6 C9orf78 ZHX2 COG3 TNRC6C TBC1D20 RPL32 STRIP1 IL12RB2 TOP2A SCYL1 PPT1 MFAP3 IL7R CBLB NFE2L1 GOLGA3 ZC3H3 LMAN1 TBC1D1 DDB1 RCBTB2 NCKAP1L PCNX1 FBXO3 VPS16 STX8 FAM167A DNAAF10 ABR CLU CD53 AKAP3 COIL USP39 GORASP2 HUS1 GRK2 ORAI2 XPR1 CISH EEIG2 SLC36A4 SARM1 PI4K2B PFKP YIF1A KARS1 KCNK6 G3BP2 RHEX TMEM63A HINT1 TTC17 ARHGAP25 NMUR1 ZNF672 KYAT3 WDR11 HMCES POLK ANKRD10 DENND4A TNK2 DBNDD2 IFNGR2 POLD3 USP10 ACRBP PPTC7 XPO7 FGD2 DHRS7B MPP7 TNFRSF21 THOC1 RPL7L1 SERPINI1 HAVCR2 TTLL12 ARL5B MYO9B ZYX MIS12 CBL TMEM94 EMC10 KIF1C TRMT1L CAMLG NKAPD1 RABEP1 PPIF UGCG FCRLA FUCA2 GLE1 LAPTM4A PIK3R5 APMAP MED27 THG1L ADAR PPIP5K2 ATP8B2 RBPJ INIP USP1 TEX2 TMEM106B C18orf21 LMNB1 TP53INP1 CMTM7 THAP3 RAB23 DGKZ UCK1 CCL22 PGM2 TNFRSF1B BTBD7 VSTM4 GPC1 EPN1 GRAMD1A OCIAD2 DCAF7 COG5 POMGNT1 STEAP3 USP7 RAC2 APAF1 RO60 EFCAB14 CCT8 AACS TMCO6 BACH1 DIPK1A PLXNA2 BACH2 DONSON DCPH1 NIPA2 NFKBIL1 MDM4 SLC12A9 CCDC69 WSB1 RBM15B ENOPH1 CAPN1 TP53I13 FBXO21 RINL RNF135 NDE1 DCLRE1C URI1 FBXL12 RBL2 SELENOS ANTXR2 SLC38A10 CMPK1 CNPY3 COLGALT1 ZNF292 GSN TTYH2 NAMPT AZI2 DYNC1LI1 RELA PLEKHA8 PYM1 RUNX1 MINK1 UBE2O ZNF609 KHK P2RX4 SIGMAR1 TMEM134 DCAF1 MAP2K3 ACSF2 SFMBT2 PHB1 TRAM2 PLEKHM1 PLCG1 SOD2 ECHS1 OTULINL CMTM3 EXOSC9 SCAMP2 AFF1 RIOK1 SLC35H1 SUMF1 TNFSF13B NOAZFP ABCD4 METRNL LMTK2 KLF11 PTPRE RNF6 ACP5 CBFB KCTD7 LMAN2L CD96 ATG12 POR PPP3CA OTULIN MED9 DAGLB AGA UBE2J1 RFLNB SURF4 GNPTAB SORBS3 PTP4A2 SATB1 SNU13 RUNX3 C10orf143 PARP8 TMED3 COMMD6 GRB2 DPY19L1 EIF3F TMEM248 NUP155 TBC1D13 PPP4R1 ERH IKBKE ZDHHC4 MRPS12 LCP2 COPS4 RCN2 SSBP1 HECTD1 CCNT2 BRWD1 ABL1 SREK1 BABAM1 BTD CLEC3B SCML4 FUOM GRWD1 KCTD13 CST3 PLA2G4A HERC1 LANCL2 GLUL LRBA LRMDA FBXO9 CMTR1 RUFY2 GLTP CCDC150 LIG1 ERMARD FEN1 KIF1A A4GALT CHST10 LRRC59 CD81 ITGA6 ARAP1 MPHOSPH8 ANKH PUS1 LDLRAD4 OSER1 ZNF688 ANAPC13 COASY RASGRP2 IST1 RABIF SYTL3 HSD17B7 RAB4A PLXNC1 BAHD1 MPDU1 SH3BP5 TWSG1 FAR1 TBC1D5 CEP104 IRF2BP2 NUDT15 HIVEP2 PPCS CHLSN MCCC2 TERF1 RNF149 ISOC1 SLC25A13 WDR26 ZBTB32 EPM2AIP1 RPL23 FBXW4 MERTK PHF19 SNX9 KCNA3 LZIC NDUFAB1 ALDH7A1 COPS8 ABCG1 TM9SF3 C5orf24 QTGAL SNX4 PSAP PHLDB1 MED21 BRAF HPS5 CDIPT EEA1 SYNJ1 KIAA0930 PPME1 ENDOV SGK1 NFX1 MAP4K4 SH2B1 PDE8A PANK2 GFI1 ELP5 VAV3 SPNS1 CCR7 TNS3 ARRB1 TRIM66 ATXN10 ALDH4A1 SBF1 CRAT HPS3 CD163 TMEM101 LTN1 LUC7L SLC22A17 KIAA0513 EMP1 PHYKPL MAP4K2 TESK2 CD5 PRKAA1 SZT2 CSF1R KLHL8 ETV6 IL1R2 KAT6B CEP43 METTL25 DUSP16 PPM1K CSNK2A2 MKNK1 XYLT1 PIGK RPAP3 TBL3 USP12 ASH1L H6PD IDO1 PI4KB FADS3 OPRM1 RER1 SLC37A2 ABLIM1 KLHDC4 ATF6B FAM91A1 ATP8B4 PRP4K AHR NUP188 B3GNT3 SHARPIN RPRD2 MAP4K1 PARVB SLC26A6 CNOT8 HELQ PSMB10 CSGALNACT2 PRCC YTHDC2 NEDD1 FAM120B SOAT1 ACAD9 CANT1 RPAIN CBX6 RPIA PLEKHH1 SEPTIN11 NOL9 GM2A UBE2B RICTOR SKIL PIGU DOP1B TNFAIP3 RHOH DNTTIP2 TRIP12 STK25 ARHGAP35 CABLES2 CNN2 NFAM1 TRIM33 PHF10 LEMD2 ITCH FAM13A LPL NLRC3 MBD4 ADRM1 NAT10 HERC6 MIEN1 ARSG SDHB ELP3 SMIM15 ZNF687 TST RPAP2 CLCN6 EIF2AK1 ZNF831 CD180 UBASH3A TMF1 JAZF1 C1orf74 TRDMT1 GTF3C1 GTPBP2 GUCD1 PDGFB AMBRA1 ZFP36L2 CIAO2B SNX8 BMAL1 EXOC4 SMDT1 CHD6 MRPL45 XRCC1 SORL1 RIN2 IRAK4 RAP2A CD84 ITGB5 ELAC2 SULT1A3 CD3D CCR9 TPST1 MAPKBP1 PRKAR2A AGPAT3 MMP9 NR1H2 KDM4B SETDB2 CDK8 CFDP1 KYNU FCRL3 G3BP1 CYTH1 SRRT AKAP7 CBX5 ZNHIT6 WDTC1 IL10RB HERC2 REPS1 ZWINT SLC38A12 IRF8 TXNRD3 CEP152 ST3GAL2 BCAT2 SLK POLR1C HNRNPH3 ADAMTS10 ZMIZ1 PLEC GDE1 FASTKD2 RRP15 ENPP1 TMEM163 FAM204A KDM2A POFUT1 KCTD17 PECAM1 OLR1 KLF13 B3GALNT1 FAM149B1 CLN6 TMEM154 DOCK10 NDUFA6 ZBTB24 PITRM1 NSMAF DHX40 KIF21B TAMALIN RPS25 TNFAIP6 PDS5B TFIP11 PLA1A LRRC58 DOCK4 CALCOCO1 NRDE2 IL4R ZC3H13 SLC67A2 GPNMB SMAD3 SMPDL3B SCARF1 YBX3 LPIN2 SCPEP1 DOK2 SMPD1 ARHGAP30 SLC22A15 COMMD2 ITGB8 TTC9C ENTPD4 WDFY1 QPCT RAB3IL1 ZNF598 EXOSC4 ENPP4 TAF5L PEA15 MAP3K7 ADGRG6 STAT1 RTL6 LLGL1 CD58 IQSEC1 NUP98 KMO F11R YWHAB VAMP5 ISG20L2 ATP8A1 NHERF1 ARPC1B PLEKHM2 NEU1 UBA3 EYA3 MXD4 PARN CDK14 FUT8 TIGAR IFI44L PDXK GIPR GLO1 TMEM214 NSUN2 UBE2D4 ARAP2 SREK1IP1 CHMP2B RBM19 GINS4 FOSL2 TUT7 RAB1B UNC93B1 RUVBL2 IDH3A SNRNP48 PABPC4 DNAJC11 RPS18 SAXO6 GSTA4 HP1BP3 CD6 LRRC8C CAMSAP2 TNFSF11 MAP3K11 TAX1BP3 SLC16A7 MROH1 NAGA SAMSN1 PRPF19 ECE1 AKR1B1 TP53I11 DENND4B CTSF SMARCAL1 SEPTIN7 FOXRED2 PAQR8 PIGV SPCS1 CYRIA DENND11 GGA1 PFKFB4 SMIM19 BAZ2B WDR53 DDX20 AKAP11 TNPO1 STX1A TRAF6 APOE SSBP4 ELOVL1 ARRB2 INTS8 S100A11 INPP4B GTF3A TIGD2 MYNN TSNARE1 CAB39L RBM38 DNAJB12 ANKRD11 ANAPC15 MRC1 PDE1B HEATR5B KCTD20 SERAC1 DPY19L3 SPECC1 UVSSA SLC25A36 DDX31 DNASE2 WDR3 B3GAT3 GNS SLC48A1 CDC14A PLVAP CEMIP2 FAM20B MAN1A1 BSCL2 FRMD4B ADAP2 GPX3 SERHL2 DUSP6 TSPAN11 ARID5A CASS4 CNST SLC44A1 HNRNPDL TRMT13 CYP2U1 TOP3A ATG3 PGM2L1 RBM28 CCL2 C6orf89 CCR1 SKI SLC38A9 LIPA PCDHGA4 ZFP90 TLK1 DGKA RALGAPB DHRS3 RPUSD4 REEP4 CPPED1 KLHL5 SPAG9 ADAM15 DOCK5 TIA1 NOPCHAP1 DPH5 DNM2 SLC25A24 TTF2 SHKBP1 STIM1 RNMT FCMR MRPL33 CHORDC1 TC2N FUBP3 NCMAP GYPC XPO6 SVIL UGDH TMEM62 ABCC1 GCNT4 CRELD2 ATG9B DIP2B FAM117A PRPF40A CSRNP1 RAB10 ATXN3 S100A6 TANC2 ATP11A SRSF4 GPBP1L1 CD3E NOL10 GAA ZBTB17 CCDC47 IPO5 ZNF184 SLC30A1 CDK5RAP2 DDOST COG1 TMEM220 GPSM3 FGR SGPL1 CCDC149 WDR1 MTMR9 HSD3B7 ITPK1 ARPC5L FAH LARP4 ABTB3 SELENOP CD2AP PRDX5 ARHGAP18 C11orf68 CLASP1 GNL2 TMEM106A SPTAN1 PTDSS1 CXXC5 ZFP30 COX7C MXD1 CASD1 SLC7A11 WDFY2 ANO6 MTHFR FAM217B MRPL18 ATP6V0D1 C4BPB GNAL ARL10 SPARC ATP2B4 MIB1 UQCC3 PPP4C DNAJB1 NUP133 ESYT2 PEPD NISCH DCTN5 MTR TAPT1 ISCU SUPT4H1 FBRSL1 SERPINB9 PTGER4 BCAP29 COPS7B TMEM156 BLOC1S4 FBXO22 DUSP3 MVP EP400 TNFAIP8 TESPA1 EXOSC2 ARHGAP24 PCM1 SEMA4F CHML ZNF683 OARD1 MBOAT1 CCR6 GPR35 ZBTB41 HMGCR ANXA6 GLT8D1 POU2AF1 WIPI1 SAMD9 IRS2 ACVRL1 HRH4 USP38 GINM1 ACCS ZNF644 GSAP DPYSL2 IQGAP2 ZC3HAV1 SREBF2 MON1B MALT1 NDST1 NR3C1 PANK4 ADORA3 TMEM128 SEC31A KNOP1 EMILIN2 ATG16L2 MRAS PHKG2 TMEM151B POP4 PLCD1 DAXX AUH MRPL39 METTL6 SPART BPTF MSR1 SLC37A3 SLC66A3 CDC123 OXR1 LASP1 TGS1 RAB3GAP1 AVL9 ST3GAL1 MKNK2 ARHGAP27 ERCC3 NIT2 ALAS1 THYN1 HLA-DOB KIFC2 ARL14EP MAVS RNF216 NYNRIN NFRKB VPS39 LRCH1 CYFIP2 AGPAT5 TMC6 ZNF16 RASGRP1 GXYLT1 PARP12 FDFT1 KLHL28 DYM GIT2 NSD2 ZNF792 CCDC93 GATA3 LRRFIP2 UCP2 DHX29 IRF2 NFKB2 TRIM26 EFR3A MPV17L2 MIMS2 CD38 S100A4 HADH CLP1 FAM111A VPS53 UFL1 CD14 SH3BP2 MRS2 NR2C1 ACSS2 TRPS1 CPT1A CRYL1 FMO4 RAPGEF1 KDM3A GLIPR2 SERINC1 DRAM2 GALNS RUBCNL GNAI2 PLXDC2 ABLIM3 BLTP1 USF1 PPAN RHOB TRPV2 SIGIRR PLEKHO1 ERC1 SMARCC2 ETV3 UCHL5 FOXJ2 GOLGA7 EEF2K SUCLA2 IFI44 FNIP1 ASAH1 POLR1D EPG5 HECTD4 NOP56 ABCG2 USPL1 NUDT3 EHBP1L1 CAPG RECQL5 TNRC6B VARS2 GGNBP2 PNISR TTC38 DHX37 ARL6IP1 AP5Z1 HPSE GEMIN4 MTX3 CDCA7L CHID1 MAP3K4 PAFAH2 NCF1 TSC22D4 TRIM21 CCT6A GAR1 SEPTIN9 SNRNP70 SLC39A1 NOS3 MRPL22 GIMAP4 IFT46 WDR37 POLR3D APLP2 CCDC61 SLC7A7 NRP2 MRPS9 RUFY3 NSF DHX33 LNPEP CCDC82 ADSS2 ABI1 ERCC6L2 GALNT10 TSEN15 NUP54 MED13L SLC15A2 ZFP36L1 BANP DECR1 SLTM HDAC7 COX7A2L ASNS GATAD2B SH2D2A C6orf62 ESRRA SLC18A1 AMPD3 SMIM7 ZER1 WWP2 SDE2 SH3BP4 KATNB1 SMPDL3A ATP5PB EIF4E2 SLC9B2 CAMTA2 SH3GLB2 CHD7 SIK3 CREBBP STIM2 TBC1D9 MTMR12 VPS8 WDR43 PIP5K1A CTSH TMEM50B RARRES1 NCF4 POT1 GCNT2 VWA5A CLEC5A RAB7B PITPNM1 SLC35F6 EIF3D EXOC8 MYBL2 SLC26A2 ABCC10 MAN2A1 ARHGAP21 EXOC7 RRM1 LDAF1 ATP9B PAN3 FBXO48 C3orf38 CILK1 GLI4 PSMF1 CHST15 WRAP73 LRRC8D NIPSNAP2 CLCC1 DTX2 FADD TRIT1 NMI SMUG1 RMND5B RNF145 SGSM3 ROCK2 ERGIC3 PRKCA DDX6 ADAM28 NAP1L4 GMPS PRRC1 PER1 SART3 TCF4 RLIG1 GPS1 POLR1A HM13 SDCCAG8 VPS26C RUSF1 NEK4 ST6GALNAC4 TRAPPC9 CSF2RB B4GALT5 ZNHIT3 CENPM OGFOD1 PPP1R11 ITGA4 BANK1 RAD52 ATIC SLC4A11 P4HA1 CHST11 TXNDC15 SLC35D1 P2RY1 CCDC24 TONSL ZNF146 ASRGL1 C5orf22 WASHC3 SYF2 CPOX DEF8 SAP30L WDFY4 SLC4A7 USP16 NEDD9 NKTR OSM PMS2 STAM2 CYB5R4 DPYD PCED1B LEPROTL1 MIIP PLA2G7 RPL22 CD244 GCLM VPS36 DIS3 GIMAP8 CCL4 MAD2L2 FBXO32 NCK2 ATG4C DNAAF5 GHITM GABARAPL1 ADAT1 METTL14 KIF3B LHFPL2 MRPL15 ACO1 RING1 CAST PRSS12 ABCD3 ZDHHC6 ASPSCR1 SLAMF6 RNF166 FAM20A NAAA XRN1 PACC1 CC2D1A RNASE4 DENND3 FBXL17 SUN1 TNIK HTT TSC1 CD9 COX6A2 VPS52 CCDC25 CTSC PRKACB ITPR3 DERA PGAM5 C5orf15 ARHGAP26 IL6R ARID1B POLR3E ZAP70 SLC9A1 PLOD1 CD300C HADHB TMEM129 CLEC7A SETX MAN2C1 WASHC5 TNS1 MGAT1 POLR1G TMEM222 HLCS CD40 GAB2 ALG12 PRKCQ POLB ZNF3 AKNA GPAA1 LDB1 BLK ATPAF1 LCP1 ABCB10 AMBN ACSS1 NEMP2 HELZ HDAC4 DRG2 EPRS1 TRIB2 KLRD1 YIPF3 STX7 ANKRA2 PELP1 KIF3C FNBP4 AKAP10 OGDH SMC6 WDR76 HSPB1 SERPING1 REX1BD IGF2R SRXN1 VPS37C CYTH4 WASHC4 ATP6V1B2 QKI NUAK1 ADNP2 PAG1 TOLLIP IQCE RDH14 SCAF8 SLC30A7 NDUFA2 ITFG2 PHC3 VPS37B PRKAR2B PGGT1B AVPI1 PSMD11 MX1 RPA1 TSC22D1 DPH2 PDIA6 WARS1 NEIL1 ABCF1 SNX27 LGMN OSBPL11 PUS7L ATP10D PIGT GHSR TPT1 MTPN PMPCB SDF2 GOLM1 MAN1A2 ARL1 CYTH3 ZBTB40 TCP1 SLC15A3 KDM5B CHCHD4 SLC25A28 GRK3 TRIM4 KDM5A NVL MARCHF10 TMTC3 MTRF1L UBL5 GK5 ZNF207 INPPL1 ZNF202 CHST2 TUBB TRAPPC12 SCAND1 REEP3 DHX8 WFS1 RTF2 SNRPA PARP4 RRBP1 PSKH1 THEMIS2 MMD PSTPIP1 HEBP1 IKZF5 DDX5 WDR70 ERAP1 EEF1D ERAP2 NAV3 MTRR UGGT1 SLC36A1 RMDN1 SCAF1 CATSPERG MRPS23 LIN7C NCOR2 PRKD2 RALGAPA2 ERAL1 PAK1IP1 SLC25A17 HS1BP3 ATL3 OPA1 MAPK1 CSTB TNRC18 RXRB GGH PPRC1 BCAR3 PCED1A MDN1 LIMD1 NECAP1 SMURF1 SUSD6 FYCO1 PSMA6 SPP1 ST3GAL5 GPR107 GALC VRK3 SCP2 NUB1 COMMD8 TRANK1 CD8A TMBIM6 AGAP3 IVD ARL4C MOV10 ZDHHC20 PGD GID8 HES6 CTNNBL1 DENND6B MTG1 PXN SSR1 DDRGK1 LETM1 MTAP FKBP5 APPL2 NET1 TK2 MOB3C MRPL13 PTAR1 CAPN2 WTAP PREX1 SLC25A3 POLR2G PPBP ACSL1 FBXL5 SNX10 TESC PACSIN2 TUBB2B PGM3 ATP5PO KATNAL1 TRAPPC13 MACROH2A1 ASB13 MEF2D PDCD5 MANBA DDX56 DHX34 CYP1B1 ARFIP1 DCP1A TMEM14A ANAPC1 ATP13A2 LSM14B SLC30A6 PPP1R12C ATF6 CAMKK2 CDK5RAP3 SMG9 CRTC2 CRIM1 CACUL1 COX20 EVL FN1 MYO1G BORCS6 PPM1F RGCC TMEM127 STK40 PCNX3 AKR1A1 CTSZ NUBP2 DBNL CTDNEP1 CYBA RCBTB1 GFPT1 IL17B PAMR1 SLC5A6 SENP7 ZRANB1 ZMYND11 UMPS WDR91 RMC1 WDR41 PGAM2 ODR4 CUTC ACAT1 TRAPPC11 SCAMP4 HERC4 PPP1R10 NINJ1 NFKBIB RAC1 BHLHE40 SERINC3 EEF1A1 MAP3K5 RSPRY1 MTNAP1 PRMT7 RFWD3 DAPK1 WFDC1 ANAPC5 TRIM68 N4BP2 CLOCK TRMT10B FERRY3 TBC1D7 SLC26A11 PHF11 PPOX ATG7 EFL1 DHX38 BLOC1S5 RIDA CCDC167 SRI MRPL44 TUBGCP2 OSBPL1A EOGT GTF2IRD1 SP110 OLA1 FCRL4 GPATCH1 ALKBH8 OTUB1 ETS2 MREG MYLIP NELFE ST6GAL1 ITGAM EBNA1BP2 DERL1 GRK5 TRMO BUD23 LMBR1L XYLT2 UBXN2B TMEM126A RSU1 PLAGL2 ACSL5 RCC2 TSN GDF9 RAB11B SEC62 NLRX1 GIGYF2 COG7 CTNS PTBP3 EHD1 VCL LEMD3 ARHGAP12 CFAP20 MMUT STK4 SRGN CLASP2 OTUD3 JADE2 NME6 EZR TSEN2 PLBD2 NAPA PIP5K1C CUL5 THBS1 ABRAXAS2 GOLGA5 CLEC17A DCP2 MBOAT2 SERPINB6 SGF29 ANKIB1 MSH2 SLAMF7 CRAMP1 LY9 SRPRB CTNNA1 GPR137B UFSP2 TOMM34 LPGAT1 CMPK2 RCHY1 SLC7A5 CHKA TBC1D2B GCFC2 AP1M1 RALBP1 NRP1 RSF1 TRIM47 ADA2 SACS TPP1 ZC3H12D HNRNPA2B1 UBQLN4 RAB32 PLA2G4B SLCO3A1 FGG RPRD1A SEL1L ABHD2 MED25 CREB3 ANKRD27 PMEPA1 GEMIN5 ASAP1 ARSB SPPL2A CYCS PDP1 UBC CRTAM SRP9 PFKL PRDM2 PTPN7 TMEM184C ENG SEPTIN1 TXK VPS25 ECPAS TRMT2A EXOC6B NUP210 GABPB1 LPIN1 WIPI2 UFM1 B3GLCT SLC35B3 NELFA CIAO3 CCL5 NCF2 ATG2B OAS2 CHD1L CCAR1 DMTF1 MRPS33 SLC5A10 ZUP1 C1orf174 EWSR1 CAPN10 PDE3B ZEB2 MRPL9 ZBTB7B HILPDA PNPLA2 PDCL3 VAV2 NUDT22 SMARCAD1 GIN1 RRP12 D2HGDH CARMIL2 ACAP2 PHACTR1 CRYBG1 IWS1 USP19 TCOF1 PPIH VPS35L RPL27A WHRN ORC5 NUDT18 SAMHD1 IL10RA SDC3 ECHDC1 TNFSF8 CYLD RFC3 ITGB2 STARD3NL FAM89A SH3TC1 SLC39A14 MAML2 RHBDF2 CPQ TGFBI INTS1 TMEM97 PDLIM1 TMEM126B CDR2 CD2 RBM17 ABHD12 GABBR1 FOXN3 FAF2 MFSD11 PAPSS1 ADSL HMBS FBXO42 THBS2 IKZF3 UBE3C RASGRP3 COMMD10 LRRC47 LIG3 PTK2 CWC22 ZNF512B TUBB6 BTN2A2 GRAMD4 SEC61B IKZF1 NAPB PPP6R1 OLFM1 SNF8 AAMP IDH1 DOCK7 TRIOBP KCNAB2 DBT MAN2A2 RNASEK URM1 RABEP2 TLR4 CAMKK1 SFT2D1 USP40 SNTB1 IFT52 CAD ATP6V1A CDC73 LIN37 ICOS ARHGEF16 ELP1 KCTD3 CSK PRCP POLR1F TAF1D TLE1 SBNO1 AARS1 CC2D1B XRCC5 LRPAP1 INPP5D PRRG4 S100A12 C2CD5 HBEGF SKP1 OXSR1 DYNLT1 ICAM2 SLC61A1 CEP295 CTNND1 KPNA6 SDF4 TKFC IER5 ASCC1 PIK3C3 UBXN8 SCMH1 ACE RNF103 BICD2 IRF5 MDH2 PEX6 THUMPD2 VCAN ADISSP SFXN3 WDR36 PHTF1 ELMO2 NECAP2 PACS1 ATXN2L IMPA1 FAM110A LGALS8 OXCT1 FRMD8 TECPR1 BMPER UBE2L6 ACOX3 WDR77 UBXN2A SOCS4 LZTS1 TCERG1 RAB27A SAP30BP TMA7 MED24 ZXDC GCC1 FAM111B PBXIP1 SELENOH PID1 SUSD1 NAXD ADGRG5 CWF19L2 ALKBH1 CCAR2 SESN3 MCM6 CERS4 HSBP1 P3H1 RXRA CYB5R3 CUL4A TMEM181 AOPEP PPP2R5A RIPK1 NCOA2 TM2D2 KSR1 RPS6KC1 CCDC66 TTC7A UPF2 DHX16 DNAJB6 PFKFB3 GAK RGS9 ZFP28 KIF13A CXCL2 MKLN1 FLII AAR2 BICRAL IMP4 TES SMAD5 PHF13 HS6ST1 BUB3 TMEM175 SLC43A2 MDC1 BPNT2 DPP3 EAF1 RRP1 CSNK1A1 NF2 MFN2 MANEA CTSL HYCC1 ACAP1 UBE2NL C17orf75 RBM26 IREB2 LIMK2 ZNF622 IL6ST METTL17 COMMD9 KLHL36 WASHC1 IRF3 GOT2 TMX1 BPHL SPOCK2 AHI1 STX3 PRIM2 TREM2 FAM8A1 TMEM39A TMEM254 SBK1 PRKCH ZNF567 HLTF C2CD3 SLC33A2 POC1A CYB561A3 KCNQ1 BRAP CCDC50 TMEM131L GLMN FNTA ACER3 MRTFA NUMA1 YPEL3 SH3GLB1 MUS81 PCYT1A FOXS1 CHMP1A APIP SLC46A1 ING5 MLXIP TSPO ANO9 AGAP1 NUP214 NAPSA GPR55
Column: Table5.XLSX-C_vs_D-Table_S5b_Results_of_gene-wise_analysis_of_cd-ASE_depending_on_DEX
Caption: Click here for additional data file

Paper: PMC10061014 (part 3 of 4)
